Source: Rummagene, which extracts columns of genes from supplementary tables. Genes are given as human symbols even where the study used another organism, and not in the table's order.

Genes (7): C9, C3, C2, C6, C7, C4A, C5
Column: ijms-25-07434.nxml-Table_5-No

Paper: PMC11242256
